Paper: PMC9118173
Gene lists read by software from the paper's tables and supplementary files (Rummagene). Names were converted to human gene symbols, whatever the organism studied; row order is not kept.

Column: main.nxml--Level
Caption: were fully contained inside the pedicle. Four screws showed a grade 1 (<2mm) perforation (**Table 2**)  Number of screws per level and placement accuracy of the inserted screwsC2C3C4C5C6C7Total
Genes (6): C2, C3, C4A, C7, C6, C5
